Source: Rummagene, which extracts columns of genes from supplementary tables. Genes are given as human symbols even where the study used another organism, and not in the table's order.

Genes (18): ACADM, ACADS, ACOT2, AGXT2, ASPG, CERS4, CPS1, DMGDH, FAAH, KLKB1, LIPC, MYRF, NAT2, NAT8, PHYHD1, PYROXD2, TYMP, UGT1A1
Column: v1.xml-Table_2-Unnamed_1

Genes (10): ACADM, ACADS, ACOT2, AGXT2, ASPG, CERS4, CPS1, FAAH, LIPC, MYRF
Column: v1.xml-Table_3-Unnamed_1

Paper: PMC8940669
